Paper: PMC4489302
Gene lists read by software from the paper's tables and supplementary files (Rummagene). Names were converted to human gene symbols, whatever the organism studied; row order is not kept.

Column: gkv344.nxml--Gene
Caption: in approximate vicinity of the genes were collected from previous publications (references in Table **1**)  Comparison of QmRLFS-finder prediction with experimental R-loop detectionImmunoglobulin*MYCBCL6RHOHACTB**FMR1SNRPNHK2CHTF8CIRH1AAPOEFHIT***FLCPkd2l1**Foxo4**AirnC9orf72JTBPPMD1TP53PBX1PTEN
Genes (14): APOE, BCL6, C9orf72, CHTF8, FMR1, HK2, JTB, MYC, PBX1, PTEN, RHOH, SNRPN, TP53, UTP4

Column: supp_gkv344_nar-03708-web-b-2014-File005.docx-0-Gene
Caption: SUPPLEMENTARY DATA
Genes (5): JTB, PBX1, PPM1D, PTEN, TP53
